Paper: PMC4588868
Source: Rummagene, which extracts columns of genes from supplementary tables. Genes are given as human symbols even where the study used another organism, and not in the table's order.

Column: dyv048.nxml--Closest_gene
Caption: differential methylation (FDR < 0.05) between the groups exposed and unexposed to maternal smoking (**Table 2**)  Top 35 CpGs with methylation difference between children exposed and unexposed to maternal smoking (FDR < 0.05)AHRRMYO1GGFI1NEUROG1aLRP5FRMD4ACYP1A1CNTNAP2PLCL2–LGALS1
Genes (9): AHRR, CNTNAP2, CYP1A1, FRMD4A, GFI1, LGALS1, LRP5, MYO1G, PLCL2
